Paper: PMC10919604
Gene lists read by software from the paper's tables and supplementary files (Rummagene). Names were converted to human gene symbols, whatever the organism studied; row order is not kept.

Column: pone.0298230.s001.xlsx-RESULT-Dim_30; pone.0298230.s001.xlsx-RESULT-Dim_50; pone.0298230.s001.xlsx-RESULT-Dim_100
Genes (10): F5 F8 F7 F10 F12 F9 F11 F2 F3 ATP5PF
